Paper: PMC7455496
Gene lists read by software from the paper's tables and supplementary files (Rummagene). Names were converted to human gene symbols, whatever the organism studied; row order is not kept.

Column: aaz7809_Table_S3.xls-signature_genes-Activation_exhaustion
Caption: aaz7809_Table_S3.xls
Genes (18): KLRG1 TIGIT ID2 ZBTB32 BTLA IKZF2 TBX21 KLRD1 PDCD1 HAVCR2 CD80 LAIR1 PRDM1 CD83 FASLG KLRC1 LAG3 CTLA4

Column: aaz7809_Table_S3.xls-signature_genes-Cytotoxicity
Caption: aaz7809_Table_S3.xls
Genes (16): GZMB PRF1 NCR3 KLRG1 GZMM IFNG CCL3 FASLG GZMK KLRB1 NKG7 CST7 GNLY TNFSF10 CTSW GZMA

Column: aaz7809_Table_S3.xls-signature_genes-Co-stimulatory
Caption: aaz7809_Table_S3.xls
Genes (11): TNFSF8 TNFRSF14 TNFRSF4 ICOS CD2 TNFRSF18 CD40LG TNFRSF25 CD226 CD28 CD27

Column: aaz7809_Table_S3.xls-signature_genes-Cellcycle
Caption: aaz7809_Table_S3.xls
Genes (313): MYO16 RAN NCAPH PAM ACVR1B NDC80 FOXO4 NPM2 LATS2 ALOX15B RAD21 TRIAP1 DDB1 CDK5RAP1 TIMELESS FYRD1 RAD17 CITED2 STMN1 NDE1 AFAP1L2 MLF1 PPP2R3B POLE KIF23 RAD50 TENT4A ARAP1 EIF4G2 CDKN2A SERTAD1 MPHOSPH6 MSH5 RACGAP1 CCNG2 SASS6 TUBE1 BCAT1 RHOB PPP1R13B NPM1 FASTKD4 CDCA5 RBBP8 KATNA1 CCNA2 AURKA GFI1 KIF25 CXCL8 PA2G4 SMC3 CCND3 CUL3 CDK6 CDKN2C CDK5R2 CDC37 PBRM1 AKAP8 CDC27 KIF22 CUL5 NEK2 DHRS2 PCBP4 KIF11 SMAD3 ANLN SMC4 RAD51D MYC KHDRBS1 REC8 FANCG UPF1 TBX3 PRC1 ANAPC4 SIK1 BMP4 MCM2 CDC23 CCP110 SKP2 CDC6 TFF2 KAT2B CDK4 MAPK12 BIRC5 GSPT1 CDK5RAP3 SH3BP4 RUNX3 BCCIP CDKN3 ASNS MAP3K11 E2F1 GAS1 ANAPC2 GPS1 RAD52 ZBTB17 ACVR1 DBF4 CETN1 CCNE2 RCC1 NUSAP1 PDS5B DTYMK BRCA2 UHMK1 MAP3K20 PPP1R15A HSPA2 RINT1 CDKN1C GTPBP4 ESPL1 CEP250 APBB2 EGF DDX11 DIRAS3 ATRIP CCNT2 CDK5R1 RAD54B ANAPC11 CDC123 HERC5 RASSF1 DLG1 PPP5C DCTN2 KNTC1 PLAGL1 TAF1 CENPF CDC25C SPO11 INHA GML APC EREG NOLC1 POLD1 TGFA CETN3 CDC45 RAD9A CCNA1 PIN1 MRE11 CDK2AP1 CD28 PLK1 MYH10 HPGD CENPE PKMYT1 CCNT1 TAF1L AIF1 TMEM8B MAD2L1 MADD TUBG1 TTN HUS1 RAD1 RB1 GPS2 RAD54L GFI1B STK11 TGFB1 ZWINT TIPIN RAD51B PRUNE2 CDK13 USH1C CDT1 ERN1 TP53BP2 CDC16 USP16 FOXC1 HEXIM1 MNAT1 SPHK1 TOP3A JMY CIT CDC25A CHEK2 UHRF2 BTG3 STRN3 PRMT5 NBN PPM1G BMP7 CDK2 TARDBP RPRM SAC3D1 ERCC2 CDK7 BOLL BTG4 ANAPC10 CDK10 TPX2 TP53 MFN2 CHEK1 CDKN2B CCND2 EPGN BMP2 CDC7 BUB1B CKAP5 CUL1 POLA1 GTF2H1 KIF2C TGFB2 GAS7 DLGAP5 PTEN MPHOSPH9 CDKN1B RABGAP1 ATR CKS1B ATM FOXN3 INHBA MSH4 SMC1A CUL4A DMC1 PFDN1 FBXO5 NOTCH2 ANAPC5 PIM2 KIF15 PAFAH1B1 UBB NUMA1 LIG3 GADD45A TTK APBB1 RAD51 PML PPP6C CHFR IFNW1 XPC MAP2K6 HEXIM2 KPNA2 AHR CDKN2D CCND1 SUGT1 SESN1 PTPRC PPP1R9B CUL2 CDKN1A P3H4 NEK11 BUB1 SYCP1 ERCC3 CDC20 SUN2 CCNK UBE2C TPD52L1 EGFL6 CNTROB CCNG1 MDM4 KRT7 CLIP1 DCTN3 NEK6 BRSK1 CDC25B XRCC2 CKS2 ZNRD2 SPDYA ABL1 GMNN LATS1 RGCC STAG3 MAD2L2 HCFC1 CHMP1A ING4 ZW10

Column: aaz7809_Table_S3.xls-signature_genes-Memory_phenotyping_Gattinoni_et_al_2011_supplementary_table_3
Caption: aaz7809_Table_S3.xls
Genes (178): TMX4 MVD GALM FOXP1 MAL TLN1 GPRIN3 ANXA2 MRPS33 GGA2 GPSM3 TBC1D2B LCP1 TNIP1 REL TNFAIP3 LEF1 LRP10 FCER1G COPA ANXA5 YWHAQ WSB2 PRDM1 PPP3CA BZW2 ZFAND1 MED28 APOBEC3C BCL2L1 IQGAP1 PHACTR2 GZMA RDX TTC39C MATK MAF FOSL2 PIK3R1 RORA TBCD PPP2R5C TMPO SYNE1 SH2D2A IL12RB1 RIPOR2 CST7 LPIN2 FAS ARL6IP1 IL2RB CHMP7 PLEKHA2 PTPRJ CHST11 EML4 TACC3 RAB27A RBM26 RASGRP2 TSEN54 C12orf75 PYHIN1 GYG1 NUCB2 MYO1F STOM RHOH CHD9 TENT5C CALHM2 ACTN4 PTPN22 SMAP2 NAP1L1 AKR1B1 PRF1 MYL6 PIP4K2A WIPI1 RPS3A IRF1 CRLF3 ARAP2 REEP5 RASGRP1 ARL4C SRGN PARP8 SP140 AP1M1 SHKBP1 CD300A XPO6 SYTL3 TCIRG1 ATG4D DNAJC1 ZNF101 MXD4 TNFRSF1B SLC75A1 SPATS2L UBASH3A AK1 CD99 SELENOT KLF6 ATXN1 LGALS1 DENND2D LPCAT4 NME1 ANAPC13 CLSTN3 HLA-DRA PTPN6 SETD2 IFI16 RPL10A NDUFS2 JAGN1 SPCS2 NBEAL2 LPGAT1 BABAM2 RALGDS MTCH2 FKBP11 KLRB1 GNLY EMB NUDCD3 CCL5 PMAIP1 ATP2B4 UXS1 ABI3 LAG3 ST6GALNAC6 RAPGEF1 RAPGEF6 DUSP4 CD69 LARS1 JAK3 TYMP CHST12 CAPN2 ADAM8 GNA13 GALK1 WIPF1 FGD3 MLXIP NHSL2 SYNE2 PPP1R16B PNPLA6 MEF2D AHNAK MAPK1 CD58 ETFRF1 ANTXR2 SLA2 CDCA4 IDS RPL30 CD151 PELO RNF166 LDHB CLIC1 DUSP2 CMIP RNF19A

Column: aaz7809_Table_S3.xls-signature_genes-Oxidative_phosphorylation
Caption: aaz7809_Table_S3.xls
Genes (25): MT-ND4 UQCRB NDUFV2 UQCR11 MT-ATP6 MT-CO2 ATP5F1D MT-CO3 ATP5F1E ATP5MC2 SDHC COX7C MT-CO1 MT-CYB ATP5MG MT-ND2 NDUFS8 MT-ND1 UQCRH SDHD COX4I1 SDHB SDHA UQCRQ MT-ND3

Column: aaz7809_Table_S3.xls-signature_genes-Glycolysis
Caption: aaz7809_Table_S3.xls
Genes (23): PC GNPDA1 GCK BPGM PGP PKM ADPGK ALDOA HK2 PFKL GNPDA2 PGK1 PGM2L1 PFKP GPI HK1 PFKM ENO3 ENO1 ALDOC ENO2 GAPDH PGAM1

Column: aaz7809_Table_S3.xls-signature_genes-Fatty_acid_oxidation
Caption: aaz7809_Table_S3.xls
Genes (19): ACAA2 HADHA ACSL1 GCDH CPT1B ACADVL ACAA1 CPT1A ECHS1 ACOX1 ACADL ACADM HADHB ACAT1 ACOX3 CPT2 CPT1C ACAT2 EHHADH

Column: aaz7809_Table_S2.xlsx-up_genes_upon_coculture-TCR8_CD4
Caption: aaz7809_Table_S2.xlsx
Genes (204): SEC11C G3BP2 ALOX5AP MRPL10 RNF19A RPS19BP1 CD38 PRDX5 CLEC2B SCAND1 H1-10 MRPS6 CDKN1B SLC2A3 CTSD GADD45G ATP6V1G1 TMSB4X GABARAPL2 TENT5C PPIB FTL C19orf53 TNIP1 GNLY RHBDD2 TNFRSF14 COXFA4 ELF1 CPOX CLDND1 ARID4B KRT7 ATP6V0E1 NOP10 FYB1 PFDN5 IFI27L2 GK LDHB TMEM258 RGS10 DGCR6L SELENOW MT2A DDIT3 CD99 SELENOM SEC61G PIM3 HIF1A CD96 PDE3B RHOC LAIR2 HLA-A GLO1 MCL1 KMT2E ATP5MK SYTL3 UBC HSPA1A TMEM59 CD7 LGALS3BP TMEM167A GZMA GPX1 RHOF STK17B FKBP1A CYSLTR1 PRR13 BATF ATP5MG H2AC6 TCF25 CD3G CD37 SH2D1A SKP1 SYF2 CYTIP CUTA ATP5F1E HINT1 NDUFA1 WIPF1 MYL12B SLC5A3 NPC2 CDR2 SSR2 BHLHE40 H2AC25 RPN2 FTH1 CHMP5 SPNS3 TERF2IP RPS19 H3-3B SFXN1 SRGN TIPARP VAMP2 OSER1 IL32 TP53INP1 RPS26 SBDS EML4 COG3 CAPZB MAP1LC3B NCOR2 SH3BGRL BLOC1S2 SHISA5 LAPTM5 MT1E RNF7 FURIN RNF213 CKLF B2M FCMR MAP1LC3A RPL41 CIRSR REL LIMD2 SELENOK GZMB TANK BBLN HILPDA PSAP CTSS NDFIP2 RELB CST7 C9orf78 GPR183 OGA H1-2 H2AJ H2BC21 PIK3R1 ARHGAP9 NICOL1 PHLDA1 ANXA1 CMTM7 SMIM3 RALA SELENOS CALM3 MAP3K8 DDX5 STAT3 CDKN1A RSRC2 EVL ISCA1 SRP14 GTF2H5 NDUFB1 PIM2 PHPT1 OPTN MIS18BP1 UCP2 LAMP1 JUNB UQCR11 CXCR6 COX14 ARPC3 HLA-B CTSC RBM3 CD52 UBB FBXO32 ITM2B ISCU FCER1G CD3D MYL6B HOXB2 HSP90B1 EDF1 PDE4D ITM2A PAG1 CSNK1G3 RHOH RBM39 MT1F PAIP2 DNAJB6 PTPRC

Column: aaz7809_Table_S2.xlsx-up_genes_upon_coculture-TCR8_CD8
Caption: aaz7809_Table_S2.xlsx
Genes (38): RPS27 GLCCI1 DNAJC3 FBXO34 IFITM1 SMURF2 TBCC PET100 GABARAPL1 KLHL6 TRMO NBPF19 TNRC6B SPATA13 ATOSA PDE4DIP CHST12 EEIG1 CPNE7 BCL9L GCC2 NCOA7 CLIC3 AUTS2 TCAF2 N4BP2L2 PAXX MAT2B SKI NXPH4 NR3C1 EIF4EBP1 RPS29 CCSER2 MBNL2 YIPF5 PMEPA1 NBL1

Column: aaz7809_Table_S2.xlsx-up_genes_upon_coculture-TCR8_CD4_TCR_CD8
Caption: aaz7809_Table_S2.xlsx
Genes (22): ISG15 IFI6 ATP5MGL LY6E IRF7 EPSTI1 IFI44L OAS1 KLF6 LGALS9 SAT1 POLD4 NFKB2 CD69 EPC1 MX1 BST2 NFKBIA XCL1 TYMP ZFP36L1 ZBP1

Column: aaz7809_Table_S2.xlsx-up_genes_upon_coculture-TCR_CD8_TCR8_CD8
Caption: aaz7809_Table_S2.xlsx
Genes (8): TYROBP RGS16 CCL4 STAT1 RPL17 CIRBP TCF7 IGFLR1

Column: aaz7809_Table_S2.xlsx-up_genes_upon_coculture-TCR8_CD4_TCR8_CD8
Caption: aaz7809_Table_S2.xlsx
Genes (57): NINJ1 IL7R DDX24 DNAJB1 CD82 HBP1 SKIL PPP1R2 BTG2 CD2 BIRC2 JAML PNRC1 STK17A ATP8A1 CNOT6L YAF2 U2AF1L4 CXCR4 YPEL2 SQSTM1 MTERF4 PFKFB3 PLAAT4 YPEL3 ARRDC2 MT1X SERINC5 UBE2B DNAJB9 LYST FOXP1 ATF7IP2 SAMSN1 MXD4 EMB PBXIP1 LPXN ARID5A LDLRAD4 ZFP36L2 KLHL24 LBH AAK1 CLK1 RICTOR TLE3 CDC42SE2 LEPROTL1 STK4 RBPJ CHIC2 TGIF1 RABGAP1L RGCC GLIPR1 BBC3

Column: aaz7809_Table_S2.xlsx-up_genes_upon_coculture-TCR8_CD4_TCR_CD8_TCR8_CD8
Caption: aaz7809_Table_S2.xlsx
Genes (26): IDS PIK3IP1 TSC22D3 ITGA1 JUN CREBRF RGS1 TNFAIP3 KLRB1 YPEL5 ARRDC3 PDCD4 CCL5 DUSP2 ZFP36 GABARAP MGAT4A DUSP4 SUPT3H BCL2L11 BIRC3 ERN1 RORA PPP1R15A BTG1 PPP2R5C

Column: aaz7809_Table_S2.xlsx-up_genes_upon_coculture-TCR_CD8
Caption: aaz7809_Table_S2.xlsx
Genes (35): IFIT1 XAF1 PLSCR1 IFIT3 IRF9 GNG8 USP18 OAS2 EIF2AK2 CMC1 KLRC1 RSAD2 IFI44 CCL4L2 SHFL HERC5 ADAR DUSP1 IFI27 KLRD1 NBEAL1 RASGEF1B MX2 FOSB OASL ISG20 OAS3 EEF1G XCL2 FOS TRIM22 CMPK2 SAMD9L KLRG1 EIF5AL1

Column: aaz7809_Table_S2.xlsx-down_genes_upon_coculture-TCR8_CD4
Caption: aaz7809_Table_S2.xlsx
Genes (32): LPGAT1 UBE2Q2 GBP1 PLEC LIMS2 USP10 C16orf54 NOL3 SLC25A45 PRR4 DTX3L ZNF90 APOL6 HSF4 NRROS ZNF276 C1orf56 IGFBP4 NHSL2 CEACAM1 FHIT AQP3 SNAI3 PARP14 MAF S1PR1 IRF1 HBEGF EMILIN2 RASA3 CBX6 FAM13A

Column: aaz7809_Table_S2.xlsx-down_genes_upon_coculture-TCR8_CD8
Caption: aaz7809_Table_S2.xlsx
Genes (295): HMMR IDH3G PRR13 KPNA2 LY6E DUSP23 BZW1 CYB5A HOPX USB1 HCFC1 MVB12A PRR14 KIF11 HIC1 MPHOSPH6 PARD6A CCNF CD151 EIF4G2 UBE2E3 GALT MAPK13 APEH PTMS IER3 ARGLU1 OAS3 CCNB1 CYBC1 CD59 TRIM47 DRAXIN PAPOLA LMF2 PRADC1 ISG20 PIF1 FXN HMG20B HMGCS1 TBX21 CKAP5 DENR NAE1 CD38 AGPAT2 CCR1 EPRS1 HACD4 NCAPG2 TACC1 SEC61B ISG15 UBAC1 DPH3 C11orf21 M6PR NOLC1 MCRIP2 CD69 ABI2 ZNF106 PPIE CNIH1 THAP7 LYRM1 RRS1 CDCA3 ALOX5AP PDIA6 KIAA1143 UBE2F HIGD1A SLC75A1 GGH PPCDC PDS5A HNRNPU GRN PRR11 FBXO6 DECR1 EPS8L2 MAGOHB AURKA SYPL1 SPTSSA SDF2L1 HPGD GNGT2 CHID1 IFITM3 MVD LUC7L3 GGNBP2 ELAVL1 ELOF1 RECQL H1-2 HLA-B CD300A TOR2A ZDHHC3 U2SURP SIRPG FAM111A NPM3 ZC3H15 NCAPH2 KCNN4 CREB3 HJURP MND1 COMMD5 FBXO5 RFK CD79B GSDMD TMEM14A TCOF1 MYDGF SRRM2 ST3GAL2 EXOSC8 H1-10 LYPLA2 CITED4 LRRC59 TMED9 HLA-DRA PAQR4 PPP2R5A CASP1 NCAPD3 ORC6 NUF2 HLA-F DDA1 NELFCD IMPDH1 LRRC45 SNX6 LAG3 WDR83OS NANS RBBP6 CMSS1 TMX1 FAM204A PLK1 LTB4R MFF ATRX SFXN1 BNIP3 SRGN ARMC10 SUDS3 RALB RBCK1 JUNB HNRNPH1 BDH1 SLC39A4 CEBPG INO80E CNTRL C1orf122 CZIB CARD11 ACSL6 RRP1B CPA5 SIPA1 MMD DDB1 KIF20B NR2C2AP SH3BP2 ITGAX SELENOK EIF2AK1 TRIOBP HMGXB4 POU2F2 GNLY LLPH STK26 EIF4A1 UBASH3B ISCA2 STK16 EMC9 RUVBL2 CDC42 LSM12 DUSP5 WSB2 CARD16 STT3B BAG1 PNKD IFRD2 C12orf57 HLA-DPA1 SDHAF3 SAE1 CDC123 HLA-DPB1 RNF7 RCN2 LMAN1 ZNF672 TFRC TMEM230 DNAJB11 H1-4 KIF2C SHKBP1 CSRP1 GPR65 AP1S2 CENPE TACC3 RAB11FIP1 CHMP6 FAM131C H1-3 SPINK2 AKT1 PTPN9 LYRM4 NACC1 CAST ATOX1 GATA3 PRRC2C CRELD2 YME1L1 HMGN3 AHNAK SMS BCL7B HDAC2 LYRM2 DPM2 RBM42 ARHGAP4 GADD45B HUWE1 ZFAND1 POMC EZH2 SRRT TTF2 IFI16 CYB561D2 HADH MBNL1 DLGAP5 PTPMT1 SRSF5 MCM10 ARHGAP11A MIF4GD USP22 CALR CAPN1 TMED10 PFKP PABIR2 DCPS CTBP1 FBXL15 TRA2B H3-3B PSMF1 CKAP2L UBE2J1 SVBP PLGRKT PTRH1 ATP1A1 ADISSP SLC35A4 POP5 HLA-C PSMD13 LIG1 DBF4 CCNB2 PIGS BAG6 TNFRSF4

Column: aaz7809_Table_S2.xlsx-down_genes_upon_coculture-TCR8_CD4_TCR_CD8
Caption: aaz7809_Table_S2.xlsx
Genes (7): KCNK6 KNOP1 PPP1R14B TMEM250 CRIP1 PHYKPL TMEM223

Column: aaz7809_Table_S2.xlsx-down_genes_upon_coculture-TCR_CD8_TCR8_CD8
Caption: aaz7809_Table_S2.xlsx
Genes (1393): GPKOW TFAM CCDC57 SSBP3 LSM7 AP3D1 RHOG CDCA8 CCDC167 TNFSF8 NSD1 ZNF580 SSR3 ZNF511 NENF NDUFB3 SUB1 TWF2 RAB11A PFDN4 PHF5A ZNF524 PSMD14 SNRPB2 ACADVL RTF2 PDCD6 PNRC2 COX20 NDUFA1 EIF1 PSMA2 ATP5IF1 MAPK3 MRPS34 TMEM256 NFATC2IP CDKN2C TNFSF12 CD48 LTAP1 SSRP1 ZNRD2 CENPH RPL26 SEMA4D MICOS13 METTL9 MYG1 KIFC1 MKNK2 RPL11 ATP5MK MYL12A CENPK LSM10 MZT1 PDE4A CNPY2 TROAP AK4 RPL27 RAB5IF NDUFS8 LAMTOR2 FTH1 MAD1L1 TXN EWSR1 GPX4 XBP1 GBP2 CSK MCM5 SREBF2 AGTRAP COMMD7 RPL37A MYBL2 BIN1 DENND6B RPL12 EDF1 BARD1 TMC8 ASL SLIRP RBM8A EIF4EBP2 NPTX1 INF2 SGSM3 FLOT2 MRPS16 STMP1 TMC6 CCT8 CAMK1 MRPS12 ORMDL2 BRK1 ZC3HAV1 CDC20 RANGRF ESYT2 PSMD4 ATP5MC2 BAK1 PDLIM2 PYCR2 DBI MRPS26 SNRNP70 IMP4 CYRIB ACAA1 PDCD7 HPCAL1 EID1 TMEM208 NDUFS5 MRPS25 RPL26L1 TXNL4A MAP3K13 VPS29 EEF1D PPIA C20orf204 HLA-E FXR1 RPL23 SELENOW MKNK1 DHCR24 KPNB1 IL10RB DPY30 AURKAIP1 RPS5 PNP PPP2R1A PRPF38A TMEM134 BUB3 PFDN6 FBXW5 NDUFAF3 RPL22 HCFC1R1 POLR2L ANXA11 OXLD1 STUB1 RABL6 RPS12 RBBP8 SLC25A11 ITGB2 STIP1 DAXX PARK7 CD27 NQO2 UBE2L3 SZRD1 CCNB1IP1 TAGLN2 OSTF1 CDKN2A ATP6V0B MMADHC KNL1 SYNCRIP DPM3 TXN2 SLC25A1 LMO4 PRELID3B BABAM1 INPP4A TIMM10 DDX46 ARHGAP11B ACTL6A GANAB HNRNPA0 TMOD3 NUP50 EIF2S2 COA3 SNRPF TLN1 RPL30 PPIG ATP5MF PPP4C GRHPR CREM ANAPC16 ACOT13 MCM4 ICAM3 ZNHIT1 THYN1 SLBP STK32C BATF RAP1A BTF3L4 HNRNPD HSP90AA1 MRPL13 TESC CBX3 EIF3K NUDT5 RPL14 WSB1 RPS19BP1 TKT RFXANK LAT SMIM26 TUFM SDF4 RPL21 CCR5 ST13 GCHFR FIS1 CELF1 NBDY YWHAZ RRBP1 P4HB NONO PAICS SERPINB1 GET3 CSTB TIMCC EIF4E2 RBBP7 OST4 CD8A EIF5A MRPL40 PA2G4 BCAP31 TOMM20 SUCLG1 MSI2 CBX1 LAMTOR4 UBXN4 OCIAD1 MEI1 RPS4X SUZ12 PRDX1 ATP5PD ATP6V1F RTRAF UFC1 NUDC HLA-DRB1 GYPC ATP5F1D PSMA4 POMP DDB2 GMFG NELFE HRAS NDUFV2 ATP5F1A RFLNB POC1B LAIR1 NUDT8 YWHAQ CD52 TNFAIP8 ADA RAD51AP1 SMARCA2 ANAPC11 POP7 DRAP1 OLA1 NXT1 CAMTA1 PNPLA6 TIPRL SH3BGRL3 ALKBH7 DCXR PIN4 CMTM7 DBNL PSMC3 TNFRSF12A AK6 NHERF1 NDUFB5 ESYT1 VDAC2 MYL12B NSA2 TSC22D4 CDC26 ANXA6 SERF2 RPS6KB2 CPNE1 MYCBP ILK MRPL27 HSP90AB1 GSTO1 MSN RHOA SNRPE RAC1 PHPT1 TMUB1 EIF3F SQLE SRA1 PTP4A1 MGST2 RPS6KA1 COX4I1 CEP57 AP1S1 SMIM19 HAVCR2 SKAP1 ITPA UQCC3 RNASEH2C SLTM PECAM1 SSR1 LOXL1 SRP9 PFDN2 CHLSN PIN1 NDUFS3 XRCC6 PPIB MRPS14 DNAJC19 TPGS2 CHMP4B ATRAID IGBP1 PAFAH1B3 HMGB1 GLO1 COMMD4 MRPS11 EFHD2 MAD2L1 REXO2 GALK1 ARL6IP4 POLR2F GTF3A DHX15 MRPS5 TAF12 MLX OSTC ACAT2 CHCHD7 HDDC3 ELOB RPLP0 SIVA1 FKBP8 SELENOH BAZ1A ARPC5 CENPV TBCA ZDHHC12 SHARPIN PRMT1 STX16 DGUOK SUMO1 TMEM14B MANF PSAT1 TXNIP SDHB G6PD PTPN1 UPP1 TIMP1 UBE2M ID2 TRPV2 PSMB5 ARPP19 FXYD5 HNRNPDL HIRIP3 CEP55 BAZ1B HIGD2A KAT2B TIMM17A H2AJ TIMM17B RAB5C VMP1 TMEM50A RRP7A DCLRE1C CD74 TMEM14C PFN1 NDUFB4 RNF5 PDLIM7 ARPC2 RRM1 A1BG LRIF1 HMGN2 POLR2I RAB10 FAM174C MPG TECR LAMTOR5 ATP2A3 HSPD1 RPL15 PSMC4 PNN DPP7 CIB1 ATP5F1C MUS81 ATP1B3 DNMT1 ANKRD44 CD248 ACAA2 NDUFB1 MFNG CSNK2B RHEB PEBP1 DDAH2 NUTF2 ROMO1 ACLY STK17B UHRF1 TMEM18 RPL22L1 ELOC PYCARD ITGB7 NASP UBE2D3 ARL3 AP2M1 CLSPN COA6 COX17 SNRPA1 CKLF ITM2C TPRKB FERMT3 CCT7 TRAPPC1 FAU DDX39A RHNO1 PSMD8 SRP19 NUCB2 ATP5F1B DENND2D EMD DDIT4 FAAP20 PRF1 ATP5MJ EMC4 COMTD1 ST3GAL1 PRKDC COMMD6 NDUFA11 SSB VCP NUDCD2 KCTD20 MRPL4 EXOSC4 CIAO2B HSPE1 NDUFS7 HDGF GGA1 UQCRH PRKD2 PGGHG PARP1 RPL36AL MRPL54 ENSA RPS15 NOB1 EIF3I PPA2 NCOR2 MRPL28 GPX1 CHCHD5 LDHB PARVG POP4 RPL36 FKBP11 KARS1 TFPT AHCY RASSF2 ZNF207 MOCS2 FURIN LSM5 CHD4 AK2 UQCRC1 PPP1R7 EIF4G1 TALDO1 FAH MIEN1 PRRC2A HSPB1 PXMP2 PSMC5 LAGE3 TMSB10 HLA-A TRMT112 LCP2 MIIP POLD2 DNAJC21 EIF2S1 LSM2 WDR76 EIF2S3 XRCC5 CTSW MDH2 CTDSP1 IL18R1 CBR3 CNPY3 DYNLT2B COPS9 BNIP3L TSR3 THRAP3 CD8B GPATCH4 NDUFA2 MRPL3 ITGB3BP RPL35 LPCAT4 SNX5 SKA2 SNF8 MRPL37 POLR1D PRDX3 CHMP2A MRPS7 NAA38 TMEM205 UCHL3 SHMT2 MCM3 EBPL SMDT1 PRDX6 RBM3 RPS9 AHCYL1 ARL4C ZCRB1 NOP10 ARF1 MRPL41 POLE4 NDUFA12 COX6A1 RACK1 TAF1D TMED3 IDH2 HDAC1 MMP25 COX7C RPLP1 SNX10 CAPZB FIBP TPGS1 SF3B6 RPL13A OAZ2 SSU72 LMNB2 RNF181 AIF1 CHAF1A EIF3D CYCS SEC11A ADRM1 PCMT1 XRN2 C3orf18 MTDH THOC7 RPS19 C1orf35 RHOC LMAN2 TIMM13 GLRX5 CD53 PHGDH BCL2L12 SRSF9 NCOA4 RPL10 PSMA1 CAPZA1 SLC2A4RG SF3B2 CCDC124 CALM2 RASGRP2 MFHAS1 NSD2 ACTG1 UQCRFS1 OAZ1 PMF1 CAPN2 MACF1 PDCD2 CCDC28B ECI2 ATP5ME TPST2 ARHGDIB ACTR2 SLC20A1 CTNNBIP1 ERP29 FGFR1OP2 TXNL1 IQGAP2 PDZD11 PTBP3 SLX9 NUDT1 IAH1 ARPC3 CD40LG GPAA1 MRPS21 RILP NDUFB11 GPSM3 RNASEH2A GPRIN3 SIGIRR SRPK1 SURF4 PDE6G TMEM107 SRSF10 EIF4H TMEM160 PDLIM1 APPL1 UQCRC2 ECH1 RPS25 HINT2 ICAM2 TRPT1 AP3S1 CUTA FKBP1A HDDC2 MGST3 REX1BD VDAC1 REG4 CENPN KRT10 RNF167 PHLDA1 PSMB6 GRAP2 HMOX2 STX10 ETFA MRPL21 WDR1 CLIC1 COX8A SCAND1 METAP2 RWDD1 BRI3BP MRPL16 ARPC4 HTATSF1 KDELR1 HSD17B12 NPM1 PHB2 SUMO3 SLC25A6 UQCR10 MRPL12 ATP5PF MGMT IFI27L2 COX7B EIF4A3 NFATC3 DDRGK1 SSR4 RGS14 GSTK1 ILF2 TMA7 FDXR RFC2 TDG MTPN IMMT ZNF706 CD5 SPCS3 RNH1 TMEM126A ETS1 E2F4 MTLN SNRPA SUMO2 ZYX MAP7D1 PSMB4 ERO1A WASF2 ATP5PO TGFB1 DPYSL2 PGAM1 ZDHHC24 DENND10 POLR2J SYTL3 NAA10 TCEAL8 CD3E STX3 SMCO4 CCDC107 HIKESHI ILF3 SERP1 BID SMAP1 UQCRQ PGM1 UBE2D2 CALM1 LSM3 CYBA NPRL2 IFITM2 ERCC1 NDUFB8 SF3B5 UBE2N AIP MRPL24 RPL13 TCF19 DCTN2 COX7A2L DPP4 RAB7A MZB1 NUDT21 APRT LSM8 PSMB7 KRAS CUEDC2 C21orf58 JTB AMD1 BSG EIF5B IRAK1 POLR1H UGP2 MAGOH ACOT7 INSIG1 CISD1 PTTG1 NDUFS6 PSMD7 PDCD10 RNPS1 CD320 CCDC34 BHLHE40 MRPS33 DESI1 EIF3G DNAJC9 ESD AKR1B1 DMAC1 YIF1A GTF2A2 HNRNPK KHSRP UBA1 SLAMF1 E2F2 HSD17B10 PPIL3 HNRNPA3 LYPLA1 HNRNPA2B1 SYNRG TOMM40 POLR3K DYNC2I2 ADSL MRPL55 CHCHD3 CCDC25 NDUFB2 IARS1 HADHA UNC13D FAM120A UBL5 CTDNEP1 PLPBP TMEM183A BCL7C CD99 NCF4 JPT1 MRPL57 NDUFA13 CLTA TNFSF10 MYL6B HAX1 S100A6 UBE2V2 UFD1 SCP2 NUCB1 UBA52 PSMA5 LSP1 RPS18 RPS13 WNK1 RPS27L C19orf53 SNX3 CD63 TAF10 CAP1 IPO5 PSMG2 NEDD8 BLOC1S1 SNRPC TTF1 ETFB ATF4 UTP11 SRSF4 CCT6A EIF2A BATF3 PSMB1 TXNDC17 MRPL20 SMC2 ACAP1 HCST CD7 DDX21 MAL NKG7 KIF2A AKR1A1 NME1 MRPL11 CLNS1A ERH NDUFA8 SPC24 MLEC ACTR3 EIF6 COX5B NICOL1 CCT4 SNRPD1 VAMP8 RTN4 RNF126 PSTPIP1 ZWINT SOD1 E2F1 MICOS10 METTL26 LAIR2 RAB27A LRPAP1 HCLS1 VKORC1 ANXA5 UBE2T ANP32E MPP1 MRPL22 CYB5B EZR NDUFB10 BOLA3 UBE2A PTPRN2 EIF5 ACTR1B UBXN11 GTF3C6 WAS TCP1 NDUFB6 DIAPH1 BBLN HSPA8 HP1BP3 SERBP1 TMEM123 POLR2E SSR2 SLC39A10 PPP1R18 PMVK HNRNPC TSTD1 PPIH TPR PSD4 CNN2 COX6C DCAF7 ARL2 MTCH2 LSM6 COPS3 NR1H2 MCM7 NUP62 LZIC RPA2 LMNB1 AKNA PPM1G SNU13 TMEM109 FDFT1 ATP5PB SLC25A39 PSMB2 MKKS STN1 TBCB APOBEC3C MRPL33 PRKCB ZBTB32 GZMB COX5A YEATS4 ETHE1 SNRPD3 DAD1 MTHFD2 CCT5 PSME1 ATP6V0E2 GNG5 TRIR MAD2L2 KGD4 COX7A2 MLF2 RCBTB2 HLA-DQB1 FKBP3 IVNS1ABP GHITM MEA1 IL32 ACTN4 RGL4 SPCS1 EMC6 PSME2 IL2RA SMIM12 CELF2 CNBP SRRM1 LAT2 TIMM9 FLYWCH2 CFAP36 KRT7 HMCES PSIP1 GTF2H5 PSENEN YDJC PRC1 PRMT2IP DYNLRB1 RPL28 POLR2H IDI1 JAGN1 BRCA1 VPS26B ARPC5L RPL32 PPP6R1 KIF5B ANAPC15 ATAD5 HAUS1 ARID1A VPS51 RPA3 SNX20 GGCT DTD1 RBM17 RPS14 BAD COPE TP53 PRDX5 PTBP1 BBIP1 MRPL34 FOXM1 RPS27A ERI1 RPL29 SLC16A3 ATP5MG MRPL58 FLOT1 DNAJC15 CHCHD1 GZMM SMARCB1 DAZAP1 UBA2 MESD SPOCK2 NDUFAF8 IL10RA DNAJC8 COXFA4 BCL2L1 CYLD BRD2 CSDE1 FCER1G CDCA4 RPL37 NDUFS4 UBXN1 COTL1 CHEK1 CLN6 JOSD2 NOL7 PPDPF NDUFV1 CWC15 TUBG1 TIMM8B FAM3C ACTB MOB1A RNF187 SH2D2A FMNL1 UCP2 ASF1B PYM1 PSMB3 EEF1E1 TADA3 RAD21 CCNA2 TMA16 EEF2 NSMF CALM3 NABP2 TRAPPC2L NDUFC2 ATG3 PSMG3 ADH5 RER1 MRPL43 PRELID1 RPL4 YTHDF2 MPC2 CCDC85B YWHAB NDUFA6 SGO2 CYSTM1 CDCA5 FAM219B MMAB COMMD1 TMEM141 TPX2 RASA2 DCTN3 MRPL36 MCTS1 MCUR1 KDELR2 KCNAB2 CLTB CDK4 HINT1 CDC37 CORO1A ARL6IP5 GLRX3 WASHC3 TPM3 HNRNPR RAC2 KXD1 AUP1 VBP1 PGP AP2S1 RAB1B SNRPD2 DAP3 RAB8A SMARCA4 ELP5 MYL6 TMEM147 NCAPD2 RALY APEX1 CAPG GDI2 IL2RG CAPNS1 CCL3 PCBP1 CHCHD2 SNX17 ACYP1 MRPL9 IL4R PTP4A2 HPRT1 ISOC2 PCBD1 RPL18A EIF3E S100A11 RACGAP1 FKBP2 ERGIC3 HNRNPUL2 SGO1 LASP1 SAP18 GUK1 GNG2 SS18L2 FABP5 DTYMK UQCC2 ENY2 CENPU GNB1 LSM4 ALYREF FASN PSMG1 COX6B1 CMTM6 BAX PDAP1 SDHC PTDSS1 MRPL42 LTA4H ATP5F1E GZMA C12orf75 TMSB4X RPLP2 CLPP GADD45GIP1 RALBP1 HNRNPM ARHGDIA STOML2 ADGRE5 NAA20 MED11 RBMX2 SRP14 CD70 HDAC7 CNIH4 MALSU1 NDUFAB1 HMGN1 RMI2 MBD2 MRPL17 RPL19 SMC3 HSCB EIF3H AMZ2 LGALS1 CCNI DOCK2 SH3BP1 TOMM22 IFI27L1 ERG28 MRPL23 CDK2AP2 LAMTOR1 ACP1 ATP5MC3 ABRACL NSMCE1 DHPS FTL NTAN1 TMBIM6 MDH1 CIAO2A SRI CSF2 THEM4 CD47 PTGES3 MATK ARPC1B RAD51C ADAM19 ARRB2 TEX30 SUPT16H SATB1 COA4 ECHS1 TOP1 COMT PHF19 TRAPPC6A AKR7A2 SEC14L1 CCNG1 MRPL52 FANCI PIH1D1 DDT ANKRD39 UBL4A PHF20 UBB UQCRB NOP53 EIF3M PKN1 EXOSC3 PGLS VMA21 MPST GRK2 CTSC SFT2D1 VTI1B CCT3 RPL24 TMEM167A GMNN SSNA1 HEBP2 TMEM219 CYC1 PFKL NAXE SSBP1 SRP72 MORF4L1 VPS28 COXFA4L3 GLIPR2 DSTN SF3B4 MBOAT7 VAMP5 VDAC3 RFC4 IFT25 PSMA3 NUDT22 SEC61G RPL27A APOBEC3H RPL35A NDUFC1 PSMA7 LRR1 MRPS15 UBE2I OXA1L LCK CHCHD10 CD3D THEMIS PPP1CA CFL1 NDUFB7 HTRA2 MYH9 COX14

Column: aaz7809_Table_S2.xlsx-down_genes_upon_coculture-TCR8_CD4_TCR8_CD8
Caption: aaz7809_Table_S2.xlsx
Genes (7): NIBAN2 ARMH1 VCL RAMP1 PTP4A3 TAP1 ITGAM

Column: aaz7809_Table_S2.xlsx-down_genes_upon_coculture-TCR8_CD4_TCR_CD8_TCR8_CD8
Caption: aaz7809_Table_S2.xlsx
Genes (348): LPAR6 ZNF22 BIN2 SPN RGS19 MAP2K2 PRDX2 ARF6 GTSE1 ATP5MC1 HYCC1 MZT2A NACA FADS1 TBC1D10C TEX264 FUS MIF DUSP6 THOC6 GNB2 PABPC1 MT-ND4 NUCLEOLIN PRKX NHP2 RPL23A IGFBP2 RRAS2 PPP1R35 SEC31B RASSF1 PKM POLR2J3 DGKZ MT-ND5 CDC42SE1 SLC25A3 CBX5 VIM RNASEH2B TRAF3IP3 CAB39 RPS7 HSBP1 RPS23 MRPL51 PDCD5 FDPS H3-3A CORO1B PPP1R9B SIT1 TYMS RBX1 C1QBP LTB ARL5A S100A10 CKS1B TRAT1 GAPDH RPS2 ARLN KIAA0040 TPM4 MT-ND3 GLUL S100A4 RSL1D1 MRPL14 YWHAH LDLR SRSF2 MXD3 TRABD2A H4C3 DUT LCP1 DHFR GPI UBALD2 DYNLL1 SP4 SLC1A5 CDC25B ALDOC NOSIP TMPO PIM1 NOP16 LIF HELLS MYC MZT2B SAC3D1 JUND TFDP1 LTA MT-ATP6 TNFRSF1B EEF1A1 CHTOP CDCA7 SRSF7 MRPL18 TINF2 TSPO H2AX FADS2 RNPEPL1 NUSAP1 SPC25 CYFIP2 CALHM2 EBP SCD WDR54 CDKN2D CENPM LST1 AURKB RAD9A MDFIC CTSH SNRPB RPS6 TGFBR1 RBIS MRPS18C TSPAN32 UBE2C HEMK1 PSMB8 RPSA FLNA TLNRD1 HMGB3 YBX1 PCLAF HMGA1 RPL3 LARP1 CDKN3 CDKN2B USP1 DOK2 SLFN5 FBL MAZ ORAI1 C1orf162 MKI67 RPL31 DEK GSTP1 ARHGAP30 HMGB2 BCL2 KIF21B MLLT6 SMC4 DOCK8 ITGB1BP1 CDK1 GLRX SYTL1 CBR1 GFUS TLE5 TRIM28 TRABD PTGER2 SNRNP25 PLAC8 TPT1 OSM PSMB9 CCND3 SRSF1 RNF157 RPS3A VASP EGLN2 SMC1A RPS17 MT-CO1 NCR3 TRIM56 RPL8 RPL7A SELL SAMHD1 PIK3CD NOP56 SYNE3 MT-CO2 TUBB TCEA2 DARS1 NSD3 RPS16 KLF2 LGALS3 CD55 GNAS MT-ND1 ZBTB7A PCBP2 RAD23A RIPOR2 UBQLN2 CCND2 PCNA PTMA CISH NT5C RPS11 TPI1 SNRPG TK1 SSBP4 ADD3 CENPW ASPM TNFSF14 RPS20 RANBP1 METTL5 RPS6KA5 IER2 ZNF593 FAM162A NUCKS1 PHF14 ANP32B PHB1 RRM2 IMP3 TUBB4B RPL6 HNRNPAB CENPF CBFB PTPN6 TUBA1C UBE2S TRADD BTF3 EIF3L CARHSP1 PTPN18 SOCS2 LBR CENPA TOP2A NAP1L1 S1PR4 PXN RPS24 BIRC5 TMEM106C MACROH2A1 IMPDH2 SPTBN1 SLC25A5 CKS2 SFPQ RPS8 LFNG NUP210 DCTPP1 HNRNPA1 SOCS1 EIF4B RPL18 SLC39A8 ATAD2 CCR2 CCT2 LDHA PABPC4 MT-ND6 PLP2 LRRFIP1 MT-CYB FEN1 HEG1 PPA1 RPS3 HAPLN3 CISD3 EBNA1BP2 EIF3A STMN1 TNFRSF18 MAPKAPK3 ENO1 EEF1B2 MOSPD3 SET PTPN7 RAN TUBA1B YBX3 SRSF3 HNRNPF PGK1 GNAI2 MT-ND2 YWHAE CALHM6 GINS2 RAB29 VSIR TNF EIF1AX RPL39L BANF1 MYO1G MAT2A RPL10A RPL7 MOB3A WDR82 CDT1 UXT RBMX ANXA2 EMP3 SOS1 PDGFRB FLT3LG PRDX4 GRK6 CDK6 ABHD17A H2AZ2 H2AZ1 TUBA4A KHDRBS1 ALDOA NPDC1 RPL9 RPL5 MT-CO3 NDUFB9 MIDN

Column: aaz7809_Table_S2.xlsx-down_genes_upon_coculture-TCR_CD8
Caption: aaz7809_Table_S2.xlsx
Genes (347): RBM12 ZNF581 ZNF480 MRFAP1L1 PGAP6 UXS1 ATP13A2 MPLKIP GPANK1 ATP6V1E1 PAIP2 BOLA1 SRSF11 MRPL15 RPN1 GIMAP7 CASP2 PPP4R2 NFKB1 TOMM7 NABP1 SPNS3 CTSD LRRN3 MPC1 UBC ITK RPL34 NARS1 CXCR6 UBE2R2 LIMD2 APIP POLE3 ZCCHC9 CDKN1A RPL39 RSBN1L DNAJC1 SIRAL2 SPIN1 NMT1 ARHGAP45 MCM6 TMEM258 MT1X RCAN3 SOD2 AKTIP PHIP GNL3 PRDM1 PAK1 MPRIP SUN2 PCSK7 RALA RTN3 GTF2F2 MTIF3 TUBGCP4 APOLD1 VCF1 MCMBP TPP1 TES ARHGEF2 PRMT2 CASP4 RASSF5 CYTH4 UBTF CHURC1 PRPF6 SRM RAB33A UBE2B ADD1 MFAP1 RAB14 CLEC2D FBLN5 SAR1A SYNE2 AMDHD2 GALNT6 OSBPL8 STK24 STRAP FNTA MCUB COA8 SUMF2 VPS26C LIMS1 NOAZFP ESF1 C14orf119 TMCO1 ABI3 C19orf25 MPHOSPH8 NAP1L4 CACYBP UBQLN1 ADCY7 SLA2 FAM78A GIMAP4 NCF1 RHOF TRNAU1AP GOLGA8B GABARAPL2 ITGAE PDE7A MYO1F STING1 EIF3J COMMD8 AGGF1 RDH11 ZC3H13 MCRS1 RPS21 SLC7A1 MPV17 PURA SETD5 PHF20L1 SNRPN RPA1 PTRHD1 TARS1 PWP1 RINL GNPTAB UBE2J2 ATG101 SNW1 RPS10 NDFIP2 PPP1R16B CCR7 IL16 FADD TRAPPC3 MAPK1IP1L PRKCSH TMIGD2 GPR171 MTX1 MRPL35 DOCK10 MTCH1 CD247 REEP5 CLTC ABCF1 CAPRIN1 DDOST SASH3 HNRNPUL1 EPM2AIP1 TGS1 PTK2B ITGAL CMC2 LAPTM5 RFC1 RBMS1 FAM50A SACM1L PTPRC ZNF655 MRPS18B TRIM27 SLC2A3 RNF10 MARCKSL1 ATP6V0D1 CD2BP2 TMEM106B MAPRE1 PFDN5 MED28 VAPA UQCR11 P2RY8 RBL2 PAFAH1B1 CARS1 ZCCHC17 ASXL2 PLEKHB2 ABHD14B ZFP36L2 NIFK VPS35 DCK FNBP1 ELOVL5 SUSD3 GIMAP1 IPO7 NUDT2 KLHDC3 FLI1 PHF23 NSRP1 ACTR1A STK10 WTAP CYTIP LCMT1 APOBEC3G DCAF12 FSAF1 GMPS DYNC1I2 WBP4 RAB2A PPP1R10 PSMD11 RNF34 TBC1D2B CASP8AP2 RPS15A CARD8 RGS10 MTRFR DDX41 SUGP2 RNASET2 CCM2 MT1E NCKAP1L KRCC1 FAM107B TMEM204 G3BP1 IL2RB TIAM1 NFATC2 STXBP2 ATP6V0E1 SMAP2 TAB2 PANK2 IKBIP MAVS TTC1 SELPLG SNAPIN ANKRD12 TOMM5 FARSA MRPS6 MAST4 C15orf40 CTCF OCIAD2 NIPBL VPS4B MRFAP1 DHX36 RPP25L VEGFB TSPAN14 FYB1 CMTM3 C12orf76 NAA50 RBM6 MSMO1 WIPI1 RBM38 MAF1 GOPC RESF1 TMEM60 ENO2 TIPE2 CYB5R3 RHOH EI24 NDUFS2 THOC3 SIKE1 GIMAP6 LITAF ORAI2 EVI2A RASGRP1 CARD19 TUSC2 SLC38A1 GSPT1 SMIM15 PPP1R11 EVL MID1IP1 IKZF1 CISD2 PLEKHO1 MAP1LC3B CLEC2B MCM2 DFFA PTTG1IP RSL24D1 RPL38 NME2 PBDC1 FBXO22 RCSD1 PREX1 MBP CASP3 TNFRSF1A POLR2G ZMAT3 TRIM13 EIF4E PRPF31 TMEM179B PRPF40A DDX23 GLG1 TSEN54 ZNF75A MGME1 ANKRD11 RUNX3 USF2 ANKRD13D SMAD2 KLF13 BACH2 MGAT2 YY1 MRPL32 SLC52A2 IFNAR2 DDX18 NDUFA10 SND1
